Gene lists read by software from the paper's tables and supplementary files (Rummagene). Names were converted to human gene symbols, whatever the organism studied; row order is not kept.

Genes (5): ACSL6, HEPACAM2, MMP1, PPARGC1A, SMPD1
Column: medscimonit-24-4625.nxml--Gene_symbol
Caption: genes, MMP1, ACSL6, SMPD1, PPARGC1A, and HEPACAM2, which showed a significant P-value, were selected (**Table 1**)  Multivariate cox regression analysis of overall survivalMMP1ACSL6SMPD1PPARGC1AHEPACAM2

Paper: PMC6065283
